Paper: PMC6709664
Gene lists read by software from the paper's tables and supplementary files (Rummagene). Names were converted to human gene symbols, whatever the organism studied; row order is not kept.

Column: peerj-07-7540-s004.csv--Well
Caption: Progesterone Data  Click here for additional data file
Genes (28): NDUFA2, F10, ARHGEF15, C4A, BAG6, C3, MAB21L3, F7, ENPP3, C6, C9, ACKR2, C2, F2, F9, F8, WHR1, CENPX, MSH5, CD80, C12orf57, CLIC1, GPANK1, PLEKHM1, C6orf47, F3, F11, DIO2
